Gene lists read by software from the paper's tables and supplementary files (Rummagene). Names were converted to human gene symbols, whatever the organism studied; row order is not kept.

Genes (511): A2ML1, ACTB, ACTL6A, ACTN1, ACTN4, ACTR2, ACTR3, ADPGK, AGL, AGTPBP1, AHNAK, AIMP1, AIMP2, AKAP11, ALDOA, AMD1, ANXA1, AP2B1, AP2M1, APOA1, APOBEC3G, APOD, ARG1, ARHGAP11A, ARHGAP9, ARHGEF2, ARL1, ARPC1B, ARPC2, ARPC3, ATAD3A, ATP2A2, ATP5F1A, ATP5F1B, ATP5F1C, ATXN2L, AZGP1, B2M, BAG2, BCLAF1, BOLA2, BST2, C11orf98, C1orf35, CAD, CALML5, CALR, CALU, CANX, CAPZA1, CAPZA2, CAPZB, CASP14, CAT, CCDC134, CCDC88A, CCDC88C, CCT2, CCT3, CCT4, CCT5, CCT6A, CCT7, CCT8, CD44, CD59, CEP70, CFL1, CHCHD3, CHD4, CHERP, CHLSN, CLNS1A, CLTA, CLTB, CLTC, CNBP, CNN2, COLGALT1, COPA, CORO1A, CORO1C, CRACD, CSTA, CTSA, CTSB, CTSC, CTSH, CUL1, CYC1, DARS1, DBN1, DCD, DDB1, DDOST, DDX21, DDX24, DDX41, DHX15, DHX9, DKC1, DLAT, DNAJA1, DNAJA2, DNAJB11, DNAJC3, DOCK2, DOCK8, DSC1, DSG1, DSP, DYNC1H1, DYNC1I2, E2F7, EDC4, EEF1D, EEF1G, EEF2, EFHD2, EFTUD2, EIF4A1, EIF4B, EIF6, ELAVL1, EMD, ENO1, EPRS1, ERAP1, ERLIN1, ERP44, ESYT1, EXOSC6, FABP5, FAM120A, FASN, FBL, FBXO21, FBXO31, FBXO6, FCGBP, FLNA, FLNB, FLOT1, FLOT2, FXR1, GANAB, GAPDH, GART, GDI2, GGCT, GIGYF2, GLO1, GLYR1, GMFG, GNAI2, GOLGA3, GPATCH4, GPHN, GPX4, GRB2, GSTP1, GTF2I, H1-10, H1-5, H4C1, HCLS1, HDAC1, HINT1, HLA-A, HNRNPA3, HNRNPD, HNRNPF, HNRNPH1, HNRNPK, HNRNPL, HNRNPM, HNRNPR, HNRNPU, HNRNPUL1, HP1BP3, HSP90AA1, HSP90AB1, HSP90B1, HSPA4L, HSPA5, HSPA8, HSPA9, HSPB1, HSPD1, HSPH1, HYOU1, IARS1, IGF2R, IL4I1, ILF3, IMMT, IMPDH2, IQGAP1, ITGB2, ITPR1, IVNS1ABP, JAK1, JUP, KARS1, KLK7, KPRP, KTN1, LARP1, LARS1, LAT2, LCP1, LDHA, LDHB, LGALS1, LGALS7, LIMA1, LMAN1, LMNB1, LMO7, LRCH3, LRRC25, LRRFIP1, LRRFIP2, LSP1, LTF, LYN, LYZ, MAP1B, MAT2A, MCM7, MDH2, MIF, MOGS, MOV10, MPRIP, MSN, MTMR14, MYBBP1A, MYCBP, MYH14, MYH9, MYL6, MYL6B, MYO18A, MYO1C, MYO1E, MYO1F, MYO1G, MYO5A, MYO6, NASP, NKRF, NONO, NOP2, NOP58, NPM1, NQO2, NUCLEOLIN, NUMA1, OTUD4, P3H1, P4HA1, P4HB, PA2G4, PABPC4, PALM2AKAP2, PARP1, PCBP1, PCMT1, PCNA, PDGFA, PDIA3, PDIA4, PDIA5, PDIA6, PDLIM1, PEBP1, PFKFB3, PFN1, PGK1, PHB1, PHB2, PHKA2, PHKB, PHKG2, PIGR, PIP, PKM, PLAUR, PLEC, POF1B, PPIA, PPIB, PPM1B, PPP1CA, PPP1CB, PPP1R12A, PPP1R18, PPP1R9B, PPP6C, PRDX1, PRDX2, PRDX4, PRDX6, PRKAR1A, PRKDC, PRMT5, PRPF19, PRPF31, PRPS1, PRPS2, PRPSAP1, PRPSAP2, PSMA1, PSMA4, PSMA5, PSMA6, PSMB2, PSMB4, PSMC1, PSMC2, PSMC3, PSMC4, PSMC5, PSMD1, PSMD11, PSMD13, PSMD3, PSMD4, PSMD7, PTBP1, PTGES3, PURB, PWP1, QPCTL, R3HDM1, RACK1, RAI14, RAN, RANBP1, RARS1, RB1CC1, RBM10, RBM28, RBM34, RCC2, RCN2, REST, RGS19, RNH1, RPL10, RPL10A, RPL11, RPL12, RPL13, RPL14, RPL15, RPL18, RPL18A, RPL19, RPL21, RPL22, RPL23, RPL23A, RPL24, RPL27, RPL27A, RPL28, RPL29, RPL3, RPL30, RPL31, RPL32, RPL34, RPL35A, RPL36, RPL36AL, RPL38, RPL4, RPL5, RPL6, RPL7, RPL7A, RPL8, RPL9, RPLP1, RPLP2, RPN1, RPN2, RPS11, RPS12, RPS13, RPS14, RPS15, RPS15A, RPS16, RPS17, RPS18, RPS19, RPS2, RPS20, RPS21, RPS23, RPS24, RPS25, RPS27, RPS3, RPS3A, RPS4X, RPS5, RPS6, RPS8, RPS9, RPSA, RRBP1, RSL1D1, RUVBL1, RUVBL2, S100A14, S100A7, S100A8, S100A9, SART3, SBSN, SDF2L1, SDF4, SEC16A, SEL1L, SERBP1, SERPINA12, SERPINB12, SERPINB3, SERPINH1, SF3B1, SF3B3, SHMT2, SIPA1, SIPA1L1, SKP1, SLC16A1, SLC25A10, SLC25A3, SLC3A2, SLC7A5, SMARCC1, SNAP23, SNRNP200, SNRPA1, SNRPD2, SPECC1, SPIN1, SPINDOC, SPTAN1, SPTBN1, SRPK1, SRRM1, SRSF6, SRSF7, SSB, STAU1, STAU2, STK38, STK38L, STOML2, STRAP, SUB1, SVIL, SYNCRIP, TAGLN2, TASL, TCP1, TGM3, THOC3, TIMCC, TMEM214, TMOD3, TMPO, TMSB4X, TOLLIP, TOM1, TPI1, TPM2, TPM3, TPM4, TRIM21, TRIM28, TTR, TUBA1B, TUBA8, TUBB8, TUFM, TXN, TXNDC5, UGGT1, UPF1, USP15, VIM, WARS1, WDR1, WDR18, WDR77, XRCC6, YBX3, YWHAB, YWHAE, YWHAG, YWHAZ, ZC3HAV1, ZCCHC3, ZG16B, ZYX
Column: jem_20240825_tables2.xlsx-Identification_Interactors-Gene_names

Paper: PMC11629888
